Paper: PMC4385453
Gene lists read by software from the paper's tables and supplementary files (Rummagene). Names were converted to human gene symbols, whatever the organism studied; row order is not kept.

Column: v1.xml-Table_3-Closest_gene
Genes (6): ARL9, SIAH3, ARHGEF10, SALL1, HS3ST4, MECOM
